Paper: PMC13101480
Source: Rummagene, which extracts columns of genes from supplementary tables. Genes are given as human symbols even where the study used another organism, and not in the table's order.

Column: v1.xml-Table_1-Unnamed_0
Genes (32): AURKA, MAP2K7, TNK1, MAPK12, PLK2, DAPK2, PRKAB1, CSNK1G2, RPS6KA6, PIK3CD, MAPK15, PRKCD, TSSK4, CDK8, ULK2, MAPK6, MTOR, ACVR2A, NTRK1, HIPK1, NUAK2, EPHA5, TTBK1, EPHA10, MAST3, CDKL2, STK31, RPS6KL1, ADCK1, HSPB8, ITK, MAP3K12

Column: v1.xml-Table_1-Unnamed_3
Genes (24): DDR1, ULK1, COQ8A, STK31, ADCK5, TESK1, SIK1, SGK2, MYO3B, MAP3K15, STRADA, MAPK10, CSNK1G3, PAK6, TSSK4, CNKSR1, PRKACA, EIF2AK2, PIK3CD, NEK8, CASK, CSNK1A1L, MAP4K1, WHR1

Column: v1.xml-Table_1-Unnamed_6
Genes (29): DDR1, PDPK1, CDK4, PRKCD, ANKK1, MAP3K9, EPHA5, FGFR2, IRAK4, TLK2, PRKCH, CDK20, PRKCB, FRK, ALK, LATS1, MAP2K2, MYO3B, RPS6KL1, ATR, MAP3K15, KIT, MAP2K6, ACVR2A, AKT1, HCK, PRKCE, SRPK2, PDK1
